Paper: PMC7286888
Gene lists read by software from the paper's tables and supplementary files (Rummagene). Names were converted to human gene symbols, whatever the organism studied; row order is not kept.

Column: 41598_2020_Article_66367.nxml--Gene_Symbol; 41598_2020_Article_66367.nxml--Ensembl_Gene_ID
Caption: tested candidate reference gene products from the five statistical methods are summarized in Table **3**  Analysis of expression stability of reference gene products with different statistical approachesComprehensive ΔCq*M Ranking18S rRNARPLP0IPO8SDHAUBE2D2CASC3B2M
Genes (12): ACTB, B2M, CASC3, GAPDH, HMBS, HPRT1, IFNG, IPO8, PPIB, RPLP0, SDHA, UBE2D2

Column: 41598_2020_Article_66367.nxml--NormFinder; 41598_2020_Article_66367.nxml--BestKeeper; 41598_2020_Article_66367.nxml--ΔCq_M; 41598_2020_Article_66367.nxml--Unnamed_7; 41598_2020_Article_66367.nxml--Unnamed_9
Genes (6): B2M, CASC3, IPO8, RPLP0, SDHA, UBE2D2
